Source: Rummagene, which extracts columns of genes from supplementary tables. Genes are given as human symbols even where the study used another organism, and not in the table's order.

Genes (15): CREB1, CTCF, DBP, E2F1, ETV4, FOXM1, GCFC2, MYC, NFIL3, PDX1, TBP, TCF3, TEAD2, TMF1, YY1
Column: Table2.xlsx-Sheet1-Name

Paper: PMC11582038
